Source: Rummagene, which extracts columns of genes from supplementary tables. Genes are given as human symbols even where the study used another organism, and not in the table's order.

Genes (119): EMP1 FLT1 MYCL CCND1 PIM1 CRKL FOSL2 TM4SF1 MAFG CSF1R ABL1 FER EWSR1 FGF6 FOSL1 THPO FOS SPI1 BMI1 NFKB2 KRAS ERBB4 LCK ERBB3 WNT1 TGFBR2 GLI3 ERBB2 MYC WNT2 FES AKT1 RAF1 THRA ETV6 ETV3 RALA GLI2 MYBL1 CDH1 MAX CXCL1 FGR BCL2 TP53BP2 BRAF MET FLI1 AXL JUNB PDGFB FGF4 SKI TAL1 WNT5A MYBL2 MDM2 FYN KIT CXCL2 DCC CBL NKTR RET MYCN CCN3 NTRK1 VAV2 E2F1 ELK1 EPHA1 DENND2B CSDE1 CDK4 HRAS FGF3 REL ARHGEF5 BCR ETS1 EPHA3 MPL VAV1 MCF2 SMARCB1 TP73 MYB BCL3 APC ARAF EGFR TIAM1 HCK ABL2 ERG YES1 MAS1 AKT2 SPINK1 SRC IRF4 MOS ETS2 TAS1R1 MAF MEN1 ROS1 THRB DDX6 MECOM JUND ELK3 RALB RAB8A CRK JUN MSH2 WT1 CXCL3
Column: 1471-2105-10-88-S4.xls-Sheet1-oncogene_list; 1471-2105-10-88-S3.xls-Sheet1-proteome-wide_patterns_of_origin_nodes_in_oncogene_proteins
Caption: 12**4**  Additional file 4Supplementary S1. oncogene list  Click here for file

Genes (123): WNT2 EPHA1 NFKB2 VAV1 ETV6 JUNB MYCN LYN KIT RAB8A FGF6 MPL FGF3 TM4SF1 ABL2 FES THPO FOSL2 E2F1 NKTR EPHA3 SPINK1 CBL CSF1R CCND1 ERBB2 NRAS FER TAL1 RALA WNT5A AKT1 ETS1 TP53BP2 HRAS PDGFB MET FLI1 CRK SMARCB1 MSH2 BCL2 FGF4 NBL1 ARAF MAS1 AKT2 SPI1 CDK4 APC ELK3 HCK MCF2 SRC CRKL MYC FLT1 EMP1 CXCL3 MYBL2 VAV2 MEN1 ZBTB48 THRA DDX6 RET TIAM1 CXCL2 ERBB3 REL MAFG ERBB4 PIM1 FYN IRF4 MYBL1 ETS2 AXL RAF1 EGFR RALB LTA BCR GLI3 KRAS MECOM TNF JUND ABL1 WT1 DCC MDM2 BRAF LTB DENND2B TP73 MYB YES1 BMI1 ROS1 JUN MAF EWSR1 THRB ELK1 NTRK1 TGFBR2 MAX MYCL CXCL1 FOS BCL3 ETV3 LCK FGR WNT1 SKI ARHGEF5 GLI2 ERG MOS CDH1 FOSL1
Column: 1471-2105-10-88-S4.xls-Sheet1-Unnamed_1; 1471-2105-10-88-S3.xls-Sheet1-Unnamed_1
Caption: 12**4**  Additional file 4Supplementary S1. oncogene list  Click here for file

Genes (24): NRAS GLI2 MECOM TGFBR2 DDX6 BMI1 RAB8A TAL1 MSH2 GLI3 HRAS NKTR MPL KRAS CDK4 RALA MAX PIM1 MOS MYBL2 BCL3 SPINK1 FOSL1 RALB
Column: 1471-2105-10-88.nxml--HUGO_ID
Caption: Among the 2**4**  24 oncogenes whose domain fusion events arose in prokaryotesMOSSPINK1NRASHRASKRASGLI2GLI3MYBL2RALARALBPIM1CDK4FOSL1TAL1BCL3DDX6NKTRBMI1TGFBR2MPLMSH2RAB8AMAXEVI1

Paper: PMC2679021
